Paper: PMC13503780
Gene lists read by software from the paper's tables and supplementary files (Rummagene). Names were converted to human gene symbols, whatever the organism studied; row order is not kept.

Column: 41598_2026_52294_MOESM1_ESM.xlsx-HALLMARK_KRAS_SIGNALING_UP-SYMBOL; 41598_2026_52294_MOESM1_ESM.xlsx-HALLMARK_EPITHELIAL_MESENCHYMAL-SYMBOL
Genes (61): TGM2, LAMA3, ITGAV, ID2, ITGB5, NOTCH2, PVR, FSTL1, TPM4, SERPINE2, PLAUR, SDC1, TGFB1, PDLIM4, FGF2, FUCA1, VEGFA, INHBA, ITGB1, THBS1, CALU, EMP3, SERPINE1, ECM2, MATN2, TFPI2, CXCL1, PLOD1, LUM, MYL9, TIMP1, PTHLH, PMEPA1, TNFRSF12A, MYLK, COL4A1, IL15, APLP1, NT5E, CD59, FBN1, IGFBP2, LAMC2, TNFAIP3, BMP1, ITGA5, COPA, CD44, VEGFC, SLIT2, SPARC, CXCL8, ECM1, CXCL6, CAPG, DKK1, TGFBR3, LRP1, TPM1, ITGA2, SNAI2

Column: 41598_2026_52294_MOESM1_ESM.xlsx-HALLMARK_IL2_STAT5_SIGNALING-SYMBOL
Genes (72): CCND2, PDCD2L, PUS1, LIF, CDCP1, XBP1, ADAM19, GABARAPL1, NCS1, ST3GAL4, PTGER2, CASP3, AHR, PHLDA1, IRF6, TIAM1, DCPS, ECM1, SLC1A5, ARL4A, MYO1E, APLP1, RORA, ITGAV, NT5E, ANXA4, HUWE1, LRRC8C, DHRS3, TTC39B, NRP1, MXD1, CCND3, TGM2, NFKBIZ, ETV4, PTCH1, CAPG, SPRED2, CD44, SMPDL3A, GPX4, UCK2, NDRG1, AHCY, HK2, EMP1, PRNP, UMPS, IL4R, ODC1, TNFRSF21, SOCS2, PNP, IL33R, BCL2L1, SNX9, IKZF2, MYC, RNH1, ALCAM, BHLHE40, SLC2A3, NCOA3, KLF6, ITGA6, IL1R2, SPRY4, FURIN, TNFSF10, GBP4, PTRH2

Column: 41598_2026_52294_MOESM1_ESM.xlsx-HALLMARK_INFLAMMATORY_RESPONSE-SYMBOL
Genes (63): LPAR1, CDKN1A, MET, RELA, PVR, P2RY2, EMP3, TLR3, TPBG, HAS2, AHR, PLAUR, LDLR, INHBA, CXCL8, IFNGR2, SERPINE1, SPHK1, BTG2, SELENOS, PTAFR, IL15RA, CD70, NAMPT, FZD5, IL7R, ADM, SRI, ATP2C1, CCL7, CD55, TAPBP, LIF, ITGA5, GNAI3, NFKBIA, ABCA1, GNA15, TLR1, SGMS2, DCBLD2, PTGER2, KLF6, C5AR1, MXD1, F3, CXCL6, PCDH7, ATP2B1, IL4R, IL18, TNFSF10, TNFSF9, HIF1A, OSMR, ADORA2B, ATP2A2, RIPK2, MYC, ITGB8, EREG, IL15, TIMP1

Column: 41598_2026_52294_MOESM1_ESM.xlsx-HALLMARK_MYC_TARGETS_V2-SYMBOL
Genes (42): CBX3, IMP4, MCM5, PPRC1, PRMT3, TFB2M, HSPE1, NDUFAF4, BYSL, HK2, PES1, NIP7, RRP12, DDX18, PUS1, WDR74, MYC, RABEPK, SORD, GNL3, NOP56, HSPD1, TMEM97, RRP9, PA2G4, TCOF1, RCL1, GRWD1, SLC19A1, WDR43, UTP20, MPHOSPH10, FASTKD4, UNG, FARSA, NOLC1, NPM1, SUPV3L1, NOP16, PPAN, MYBBP1A, MRTO4

Column: 41598_2026_52294_MOESM1_ESM.xlsx-HALLMARK_TNFA_SIGNALING_VIA_NFK-SYMBOL
Genes (96): IL18, INHBA, F2RL1, MAP2K3, DNAJB4, FUT4, IER3, IER2, ID2, RIPK2, BIRC3, IL6ST, KLF4, DRAM1, IFNGR2, ABCA1, BHLHE40, PFKFB3, RNF19B, MCL1, SPHK1, JUNB, MXD1, TNFSF9, MYC, DUSP1, FOSL1, DUSP4, KLF10, PDLIM5, ACKR3, FOSB, TANK, BTG1, NINJ1, CXCL6, TNFAIP3, DUSP5, CCND1, TRIP10, NFKB2, CXCL1, REL, FOS, PLPP3, IL7R, ATP2B1, FOSL2, SLC2A6, VEGFA, PMEPA1, FJX1, CDKN1A, EGR1, TIPARP, CXCL3, SGK1, KLF6, SERPINB2, BTG2, LITAF, SOCS3, EIF1, LDLR, ATF3, RELA, EFNA1, TNIP1, LAMB3, NAMPT, IFIT2, EHD1, PHLDA2, RELB, SNN, B4GALT1, NFKBIA, SPSB1, TUBB2A, F3, SERPINB8, PHLDA1, PTGS2, PLK2, LIF, CD44, MARCKS, PLAUR, TNFAIP2, PNRC1, IL15RA, SERPINE1, PANX1, PPP1R15A, SLC2A3, NR4A2

Column: 41598_2026_52294_MOESM1_ESM.xlsx-HALLMARK_HEDGEHOG_SIGNALING-SYMBOL
Genes (10): NRP1, AMOT, OPHN1, PML, NRP2, ADGRG1, CDK6, VEGFA, TLE3, PTCH1

Column: 41598_2026_52294_MOESM1_ESM.xlsx-HALLMARK_COAGULATION-SYMBOL
Genes (45): LRP1, MMP7, CTSV, ISCU, ARF4, HNF4A, CTSH, C3, DUSP6, RAPGEF3, RABIF, FBN1, CRIP2, SERPINE1, PLAT, KLK8, ANXA1, CTSB, TFPI2, ADAM9, F3, SPARC, TIMP1, ITGA2, CAPN5, FURIN, DUSP14, F12, PRSS23, THBS1, CLU, CTSO, HMGCS2, THBD, GSN, CAPN2, SIRT2, PEF1, LGMN, PROC, GNG12, USP11, SERPINB2, GDA, BMP1

Column: 41598_2026_52294_MOESM1_ESM.xlsx-HALLMARK_CHOLESTEROL_HOMEOSTASI-SYMBOL
Genes (37): HMGCR, FDPS, LGMN, GPX8, LDLR, TP53INP1, STARD4, ACTG1, EBP, DHCR7, CTNNB1, LSS, CLU, ALCAM, TRIB3, FDFT1, PCYT2, ANXA5, ANTXR2, MVD, HSD17B7, ACAT2, ACSS2, SQLE, TNFRSF12A, CYP51A1, ERRFI1, PNRC1, PPARG, FADS2, HMGCS1, TMEM97, IDI1, ATXN2, PLAUR, NSDHL, ATF3

Column: 41598_2026_52294_MOESM1_ESM.xlsx-HALLMARK_GLYCOLYSIS-SYMBOL
Genes (64): VEGFA, ME2, HSPA5, CD44, IER3, ERO1A, SOX9, ALG1, ELF3, ALDH7A1, PLOD1, B4GALT4, SDHC, PMM2, CAPN5, RBCK1, MET, TGFA, FKBP4, GOT1, DLD, PGLS, CHPF2, ARPP19, MDH1, B4GALT1, TPBG, AKR1A1, EGFR, KIF2A, GLCE, PAXIP1, HOMER1, TXN, CHPF, ISG20, PFKP, LDHA, GNPDA1, BIK, ADORA2B, PRPS1, AK4, STC2, GNE, SDC1, GFPT1, GCLC, NSDHL, PKM, KIF20A, PYGB, PC, COG2, B3GNT3, NT5E, LHPP, NANP, HMMR, PKP2, ME1, HK2, POLR3K, ENO1

Column: 41598_2026_52294_MOESM1_ESM.xlsx-HALLMARK_IL6_JAK_STAT3_SIGNALIN-SYMBOL
Genes (26): TYK2, STAT2, CXCL3, TNFRSF12A, ITGA4, LEPR, PTPN11, STAT3, CCL7, STAT1, IL15RA, IL4R, IL6ST, CD44, PDGFC, SOCS3, LTBR, CBL, OSMR, TNFRSF21, TGFB1, HMOX1, IL1R2, IFNGR2, CXCL1, PTPN1

Column: 41598_2026_52294_MOESM1_ESM.xlsx-HALLMARK_UV_RESPONSE_DN-SYMBOL
Genes (53): MT1E, SLC67A1, RXRA, PIAS3, LDLR, MAP2K5, INPP4B, F3, RBPMS, MET, SMAD7, FHL2, ANXA4, YTHDC1, TJP1, RUNX1, MIOS, INSIG1, NRP1, ATP2C1, IRS1, SERPINE1, BCKDHB, PDLIM5, SNAI2, ADORA2B, NEK7, PLPP3, MAP1B, TGFBR2, CAV1, BHLHE40, ERBB2, DUSP1, ID1, EFEMP1, DBP, FZD2, GCNT1, KCNMA1, HAS2, TGFBR3, LPAR1, ATP2B1, NOTCH2, ADD3, PIK3R3, SYNJ2, RASA2, RND3, SRI, MYC, PPARG

Column: 41598_2026_52294_MOESM1_ESM.xlsx-HALLMARK_UNFOLDED_PROTEIN_RESPO-SYMBOL
Genes (51): SDAD1, EXOSC10, NFYB, ATF3, LSM1, EIF4E, SPCS3, HSPA5, NPM1, EIF2S1, NOP56, NFYA, STC2, IARS1, ATF4, VEGFA, RRP9, FKBP14, NOLC1, EXOSC2, DDX10, EIF4A3, IMP3, FUS, EIF4G1, PREB, DKC1, PARN, HERPUD1, PSAT1, SERP1, KIF5B, TUBB2A, ERO1A, SRPRB, XPOT, PDIA5, MTHFD2, GEMIN4, WIPI1, EDEM1, DNAJB9, EXOSC1, SEC11A, EIF4A1, CHAC1, NOP14, XBP1, BAG3, ARFGAP1, CEBPG

Column: 41598_2026_52294_MOESM1_ESM.xlsx-HALLMARK_ANGIOGENESIS-SYMBOL
Genes (12): CXCL6, CCND2, JAG2, PTK2, FSTL1, NRP1, TNFRSF21, TIMP1, ITGAV, THBD, LUM, VEGFA

Column: 41598_2026_52294_MOESM1_ESM.xlsx-HALLMARK_HYPOXIA-SYMBOL
Genes (68): JMJD6, SLC2A1, TGM2, IER3, KLF6, EFNA1, FOSL2, EDN2, WSB1, ISG20, PFKFB3, HMOX1, CHST3, HSPA5, CCNG2, ENO1, BHLHE40, BTG1, HK1, ACKR3, HS3ST1, ATF3, ADORA2B, TPST2, FOXO3, MT1E, AMPD3, PKP1, PDK1, MT2A, TPBG, VEGFA, GAA, PRDX5, SULT2B1, PPP1R15A, NAGK, CAVIN1, PFKP, PLAUR, AK4, HACL2, EGFR, TPD52, F3, ERRFI1, SLC2A3, PNRC1, RORA, TIPARP, NDRG1, LDHA, SERPINE1, CAV1, TNFAIP3, HEXA, KLHL24, ERO1A, ADM, DDIT3, PFKL, CDKN1A, SELENBP1, ETS1, STC2, HK2, DUSP1, FOS

Column: 41598_2026_52294_MOESM1_ESM.xlsx-HALLMARK_MYC_TARGETS_V1-SYMBOL
Genes (78): HNRNPU, G3BP1, CCT5, NCBP2, EIF2S1, ETF1, MCM6, XPOT, CDC45, KPNA2, EIF4G2, SNRPD3, PA2G4, PCNA, SNRPB2, RSL1D1, TCP1, DHX15, EIF4E, PRDX3, MYC, CCT2, SYNCRIP, NME1, LDHA, HNRNPA2B1, RRM1, RRP9, SRSF1, COPS5, PHB2, IARS1, CAD, DUT, NOP56, MRPS18B, ORC2, EIF4A1, SRSF7, SRPK1, CBX3, DDX21, C1QBP, RPLP0, RAN, RPS2, MCM5, KPNB1, FBL, SSB, SLC25A3, NCBP1, GNL3, TOMM70, ODC1, CYC1, CUL1, PSMA7, ABCE1, CCT4, NOP16, CNBP, HSPD1, DDX18, NOLC1, RPS10, GSPT1, HSPE1, NPM1, UBA2, CTPS1, EIF1AX, EIF3J, SERBP1, SNRPD1, HDAC2, HNRNPA1, RNPS1

Column: 41598_2026_52294_MOESM1_ESM.xlsx-HALLMARK_MTORC1_SIGNALING-SYMBOL
Genes (94): TRIB3, FDXR, SLC7A11, AK4, INSIG1, DHCR7, DDX39A, GMPS, ARPC5L, BTG2, RPA1, CYB5B, NFYC, COPS5, CYP51A1, HSPD1, PSMD13, GSK3B, SDF2L1, ETF1, FADS1, HSPA5, PITPNB, LGMN, CTSC, SKAP2, PFKL, NMT1, GOT1, SLC1A5, NHERF1, SORD, BHLHE40, SLC2A1, ELOVL5, ADD3, ATP6V1D, HK2, LDHA, SERP1, PSME3, ENO1, STIP1, HSPE1, ACTR3, UBE2D3, DHCR24, PPP1R15A, GCLC, TMEM97, RRP9, PNP, NAMPT, HMGCS1, STARD4, GLA, TBK1, TUBA4A, MAP2K3, EEF1E1, NUFIP1, TFRC, EBP, PIK3R3, LDLR, PNO1, CCT6A, POLR3G, PPA1, ACLY, HSPA4, SLC2A3, ATP2A2, MTHFD2, HMGCR, PDK1, UCHL5, PSMG1, DDIT3, SQLE, FADS2, TXNRD1, CDC25A, UNG, ERO1A, EDEM1, IDI1, PSMD12, XBP1, PSAT1, ME1, ABCF2, CDKN1A, SEC11A

Column: 41598_2026_52294_MOESM1_ESM.xlsx-HALLMARK_ANDROGEN_RESPONSE-SYMBOL
Genes (51): CCND1, ABHD2, ELOVL5, SLC38A2, SRP19, IDI1, NDRG1, PIAS1, VAPA, STK39, DNAJB9, INPP4B, ITGAV, KRT19, APPBP2, HMGCS1, ELK4, ELL2, RRP12, SORD, SGK1, ADAMTS1, GNAI3, SRF, INSIG1, ARID5B, GPD1L, CCND3, ANKH, PMEPA1, CDK6, SMS, HMGCR, PDLIM5, NGLY1, LMAN1, STEAP4, SLC26A2, PA2G4, FADS1, TPD52, DHCR24, MAP7, UAP1, SPCS3, MYL12A, HPGD, B4GALT1, PTK2B, ALDH1A3, CAMKK2

Column: 41598_2026_52294_MOESM1_ESM.xlsx-HALLMARK_TGF_BETA_SIGNALING-SYMBOL
Genes (27): JUNB, PMEPA1, BCAR3, TGFB1, CTNNB1, NOG, RAB31, ID3, UBE2D3, FURIN, SLC20A1, SKIL, SERPINE1, IFNGR2, PPP1CA, CDK9, WWTR1, TGFBR1, CDH1, FKBP1A, SMAD7, TJP1, PPP1R15A, THBS1, KLF10, ID1, ID2
